Gene lists read by software from the paper's tables and supplementary files (Rummagene). Names were converted to human gene symbols, whatever the organism studied; row order is not kept.

Genes (1783): AAK1 ABCA1 ABCB1 ABHD14A ABHD17A ABHD2 ABHD3 ABHD5 ABTB1 ACAP1 ACAP2 ACOT9 ACSL1 ACSL4 ACTB ACTN1 ACTR2 ACTR3 ADA2 ADAM10 ADAM17 ADAM8 ADAP2 ADAR ADGRE2 ADGRG1 ADM ADPGK ADRB2 AFF1 AFTPH AGFG1 AGO4 AGTPBP1 AGTRAP AHR AIF1 AKIRIN2 AKNA AKT3 ALDH2 ALDH3B1 ALOX5 ALPK1 AMD1 AMPD2 ANAPC16 ANKRD13A ANP32A ANP32E ANPEP ANXA1 ANXA2 ANXA2R ANXA5 ANXA6 AOAH AP1G1 AP1S2 AP2A1 AP2B1 AP2S1 AP5B1 APAF1 APC APLP2 APMAP APOBEC3A APOBEC3C APOBEC3G APOBR APP APRT AQP9 ARAP1 ARAP2 ARF6 ARGLU1 ARHGAP26 ARHGAP27 ARHGEF11 ARHGEF2 ARHGEF40 ARID1A ARID3A ARID5B ARIH2 ARL4A ARL4C ARL5B ARL6IP1 ARL6IP5 ARL8B ARPC1B ARPC3 ARPC5 ARPC5L ARRB1 ARRB2 ASAH1 ASAP1 ASGR1 ASPH ASXL1 ATF3 ATF4 ATF6 ATG16L2 ATG3 ATM ATOSA ATOSB ATOX1 ATP11A ATP13A3 ATP2B1 ATP2B4 ATP5IF1 ATP6AP1 ATP6V0A1 ATP6V0B ATP6V0C ATP6V0D1 ATP6V1A ATP6V1B2 ATP6V1C1 ATP8A1 AUTS2 AZIN1 B2M B3GNT2 B4GALT5 BACH1 BAG6 BASP1 BAZ1A BAZ2B BBC3 BBLN BCAS2 BCL11A BCL11B BCL2A1 BCL3 BCL6 BCL7C BCL9L BEST1 BHLHE40 BICD2 BID BIN1 BLOC1S6 BLVRA BLVRB BMP2K BNIP2 BNIP3L BOD1L1 BOLA3 BRD1 BRD4 BRD7 BRI3 BST1 BST2 BTF3 BTG1 BTG3 BTK BTN3A2 BUB3 BZW1 C12orf57 C12orf75 C16orf54 C19orf38 C19orf53 C1orf162 C1orf21 C1orf56 C3AR1 C5AR1 C6orf62 C9orf72 C9orf78 CA5B CACUL1 CALHM6 CALM1 CALR CAMK1 CAMK1D CAMK2N1 CAMKK2 CAP1 CAPG CAPNS1 CAPZA1 CAPZA2 CARD11 CARD16 CARHSP1 CASP1 CASP4 CAT CBFA2T3 CBL CBLB CCDC107 CCDC59 CCDC85B CCDC88A CCDC88B CCDC88C CCL20 CCL3 CCL3L1 CCL4L2 CCL5 CCND2 CCND3 CCNH CCNL1 CCNY CCPG1 CCR1 CCR7 CCRL2 CCSER2 CD14 CD163 CD2 CD226 CD247 CD300E CD300LF CD302 CD320 CD33 CD36 CD3D CD3E CD3G CD4 CD40LG CD44 CD46 CD47 CD52 CD55 CD6 CD68 CD69 CD7 CD74 CD79B CD81 CD82 CD83 CD84 CD86 CD8A CD8B CD93 CD96 CD99 CDA CDC14A CDC25B CDC42EP2 CDC42EP3 CDC42SE2 CDK2AP2 CDKN1A CDKN1B CDKN1C CEBPB CEBPD CEBPZ CELF1 CELF2 CENPC CENPF CEP170 CEP63 CERT1 CFAP97 CFD CFLAR CFP CHD3 CHMP3 CHMP4B CHMP5 CHP1 CHST12 CHST15 CHST2 CIB1 CIITA CIMAP1B CIRBP CIRSR CITED2 CKAP2 CKAP4 CKS2 CLEC12A CLEC2B CLEC2D CLEC4A CLEC4E CLEC7A CLIC3 CLIC4 CLIP1 CLTC CMC1 CMC2 CMIP CMPK1 CMPK2 CMTM6 CNOT6L CNPY2 CNPY3 COLGALT1 COMMD6 COP1 COPS9 CORO1C COTL1 COX6C COX7A2 COX7C COXFA4L3 CPEB2 CPEB4 CPPED1 CPQ CPVL CR1 CRBN CREB5 CREBZF CREG1 CREM CRIP1 CRK CRTAP CSF1R CSF2RA CSF2RB CSF3R CSGALNACT2 CSK CSRNP1 CST3 CST7 CSTA CSTB CTBP2 CTBS CTNNA1 CTNNB1 CTSA CTSB CTSD CTSH CTSL CTSS CTSW CTSZ CUTA CUX1 CWF19L2 CXCL16 CXCL2 CXCL3 CXCL8 CXCR2 CXCR3 CXCR4 CYB5D1 CYB5R4 CYBB CYFIP1 CYP1B1 CYRIA CYSLTR1 CYSTM1 CYTH4 DAPK1 DAPP1 DAZAP2 DBF4 DBNL DCP2 DDIT4 DDOST DDX18 DDX21 DDX24 DDX46 DDX6 DDX60 DDX60L DENND10 DENND2D DENND3 DENND5A DGLUCY DHRS7 DICER1 DIP2B DMXL2 DNAAF1 DNAAF2 DNAJA1 DNAJB1 DNAJB6 DNAJB9 DNAJC1 DNAJC19 DNAJC21 DNAJC8 DNAJC9 DOCK2 DOCK5 DOCK8 DOK2 DOK3 DPEP2 DPM3 DPYD DPYSL2 DRAM1 DSE DSTN DTD1 DTX3L DUSP1 DUSP2 DUSP22 DUSP6 DUSP8 DUT DYNLL1 DYRK2 DYSF EBP ECE1 EDF1 EEF1A1 EEF1D EGR1 EGR3 EHBP1L1 EHD1 EID1 EIF2AK2 EIF3F EIF3K EIF4A2 EIF4EBP1 EMB EMC7 EMILIN2 ENTPD1 EOMES EP300 EPB41L3 EPM2AIP1 EPN1 EPSTI1 EREG ERGIC1 ERICH1 ERV3-1 ESYT2 ETF1 ETS1 ETS2 ETV6 EVI2A EVI2B EVI5 EVL EZR F2R F5 FAM107B FAM117A FAM120A FAM162A FAM177A1 FAM91A1 FAR1 FASLG FAU FBRS FBXL5 FBXO32 FBXW5 FCER1G FCGR1A FCGR2A FCGR3A FCGR3B FCGRT FCN1 FCRL6 FERMT3 FES FFAR2 FGD2 FGD4 FGFBP2 FGL2 FGR FKBP11 FKBP15 FKBP1A FLOT2 FLT3LG FMNL1 FNDC3B FNIP1 FNIP2 FOLR3 FOS FOSB FOXO3 FOXP1 FPR1 FPR2 FRAT2 FRY FTH1 FTL FYB1 FYN G0S2 GAB2 GABARAP GADD45A GAK GAPT GAS7 GASK1B GATA3 GBP1 GBP2 GCA GCC2 GCH1 GDI2 GK GLCCI1 GLIPR2 GLRX GLS GLT1D1 GLUL GMIP GNAI2 GNAI3 GNAQ GNB1 GNB2 GNB4 GNG10 GNG2 GNG5 GNLY GNPTAB GNS GOLGA4 GOLGA8A GPATCH2 GPBAR1 GPCPD1 GPR155 GPR65 GPR84 GPRIN3 GPS2 GRAMD1A GRAP2 GRB2 GRINA GRK2 GRK3 GRN GSN GSPT1 GSTO1 GTF2B GTF3A GUK1 GYPC GZMA GZMB GZMH GZMK GZMM H1-2 H1-3 H1-4 H2AC20 H2AX H2AZ2 H3-3A H4C3 HAUS3 HCAR2 HCAR3 HCK HCLS1 HCST HDAC9 HDLBP HELZ2 HERC5 HERPUD2 HES1 HES4 HEXB HHEX HIF1A HINT1 HIPK2 HIPK3 HIVEP1 HK3 HLA-C HLA-DMA HLA-DMB HLA-DPA1 HLA-DQA1 HLA-DQA2 HLA-DQB1 HLA-DRA HLA-DRB1 HLA-DRB5 HM13 HMGB1 HMGN1 HMGN3 HMOX1 HNMT HNRNPA0 HNRNPA1 HNRNPA2B1 HNRNPC HNRNPDL HNRNPM HNRNPU HNRNPUL1 HOOK3 HOPX HRH2 HSBP1 HSH2D HSP90AB1 HSP90B1 HSPA1A HSPA5 HSPA6 HSPA8 HSPE1 HTATSF1 HYCC2 ICAM1 ID1 ID2 IDI1 IDS IER2 IER3 IER5L IFI16 IFI30 IFI35 IFI44 IFI44L IFI6 IFIH1 IFIT1 IFIT2 IFIT3 IFIT5 IFITM2 IFITM3 IFNAR1 IFNAR2 IFNG IFNGR1 IFNGR2 IFT25 IGFBP7 IGSF6 IKZF3 IL10RB IL13RA1 IL17RA IL18 IL1A IL1B IL1RN IL2RB IL2RG IL32 IL4R IL6R IL6ST IL7R IMP3 IMPDH1 INSIG1 IPMK IQGAP1 IQSEC1 IRAG2 IRAK3 IRF2BP2 IRF3 IRF7 IRF8 IRS2 ISCA1 ISG15 ITGA4 ITGA5 ITGAX ITGB1 ITGB1BP1 ITGB2 ITGB7 ITM2A ITM2B ITPK1 ITPRID2 ITPRIP ITSN2 JAK1 JAK2 JAK3 JAKMIP2 JAML JARID2 JMJD1C JPT1 JUNB JUND JUP KCNE3 KCNJ2 KCTD12 KDM1B KDM4B KDM6B KDM7A KIAA0232 KIAA0319L KIAA0513 KIAA0930 KIF13A KIF1B KIF21A KIF2A KLF10 KLF13 KLF3 KLF4 KLF6 KLF7 KLHL2 KLRB1 KLRC4 KLRD1 KLRG1 KLRK1 KMT2A KMT2C KPNB1 KRR1 KRT10 KRTCAP2 KTN1 KYNU LACTB LAG3 LAIR2 LAMP2 LAMTOR3 LAMTOR4 LAP3 LAPTM5 LAT LAT2 LAX1 LBH LCK LCP1 LCP2 LDHA LDLR LEPROT LEPROTL1 LFNG LGALS1 LGALS2 LGALS3 LGALS9 LILRA1 LILRA2 LILRA5 LILRA6 LILRB1 LILRB2 LILRB3 LILRB4 LIME1 LIMK2 LIMS1 LITAF LMAN1 LMNB1 LMO2 LONRF1 LPAR2 LPCAT2 LRBA LRP1 LRRC25 LRRFIP1 LRRFIP2 LRRK2 LSM1 LSM8 LST1 LTA4H LTB LTBP4 LTBR LUC7L3 LY6E LY86 LY96 LYAR LYL1 LYN LYST LYZ M6PR MACF1 MACROH2A1 MAF MAFB MAFG MAGOH MAL MAML2 MAN2B1 MANBA MANF MAP2K3 MAP3K1 MAP3K11 MAP3K2 MAP3K20 MAP3K3 MAP3K5 MAP3K8 MAP4K4 MAP9 MAPK1 MAPK14 MAPK6 MAPKAPK3 MARCKS MATK MAZ MBD2 MBD6 MBNL1 MBOAT7 MCL1 MCOLN1 MCTP1 MDFIC MDM2 MEAF6 MED10 MED13L MED14 MED4 MEF2A MEF2C MEFV MEGF9 MESD METTL9 MFSD1 MGAT4A MGMT MGRN1 MGST1 MICAL1 MID1IP1 MIF MIS18BP1 MLF1 MLLT6 MNDA MOB1A MPC2 MPEG1 MPP1 MRPL10 MS4A4A MS4A6A MS4A7 MSL1 MSRB1 MT-ATP6 MT-ATP8 MT-CO1 MT-CO2 MT-CO3 MT-CYB MT-ND1 MT-ND2 MT-ND3 MT-ND4 MT-ND4L MT-ND5 MT1E MTF1 MTFP1 MTMR10 MTMR3 MTMR6 MTPN MTSS1 MVP MX1 MX2 MXD1 MXD4 MXRA7 MYBL1 MYD88 MYL12A MYL12B MYO15B MYO1F MYO1G MYO9B MYOF MZT2B NAAA NABP1 NADK NAGA NAGK NAIP NAMPT NAP1L1 NAP1L4 NAPA NASP NBEAL2 NBN NBPF14 NBPF19 NCBP2AS2 NCF1 NCF2 NCF4 NCKAP1L NCOA1 NCOA2 NCOA4 NCOA7 NCOR2 NCR3 NDE1 NDUFB7 NDUFB8 NDUFC2 NDUFS5 NFAM1 NFAT5 NFATC2 NFE2 NFIL3 NFKB1 NFKB2 NFKBIA NFKBID NFKBIE NFKBIZ NHERF1 NHSL2 NICOL1 NIN NINJ1 NKG7 NLRC3 NLRP1 NLRP3 NMI NOD2 NOP10 NOP53 NOP56 NOTCH1 NOTCH2 NPC2 NPEPPS NPL NPM1 NR1D2 NR4A1 NR4A2 NRGN NSD3 NSMCE3 NT5C2 NT5C3A NUCB2 NUCKS1 NUCLEOLIN NUDT16 NUMB NUP214 NUP58 NXF1 NXT1 OAS1 OAS2 OAS3 OAZ1 OAZ2 OCIAD2 ODC1 ODF2L OFD1 OGFRL1 OLR1 OPTN ORAI1 ORMDL1 OS9 OSBPL11 OSBPL2 OSBPL8 OSCAR OSM OST4 OTUD1 OTULIN OXCT1 P2RX1 P2RX4 P2RX7 P2RY13 P2RY8 PABPC1 PABPC4 PACSIN2 PAG1 PAK1 PAK2 PARK7 PARP12 PARP14 PARP8 PARP9 PARVG PATL1 PAXX PBDC1 PBX2 PCF11 PCID2 PCM1 PDCD4 PDCD7 PDE7A PDIA3 PDLIM7 PDXK PEBP1 PECAM1 PELI1 PELI2 PFKFB3 PFN1 PGD PGK1 PGLS PGS1 PHACTR1 PHC2 PHF1 PHF21A PHIP PHLDA2 PIAS1 PICALM PIK3AP1 PIK3CD PIK3IP1 PIK3R1 PILRA PIM1 PIM3 PIP4K2A PIP4P2 PISD PITPNA PITPNC1 PKM PKN2 PLAAT4 PLAGL2 PLAUR PLBD1 PLCB1 PLCB2 PLCG2 PLEC PLEK PLEKHA1 PLEKHB2 PLEKHF1 PLEKHF2 PLEKHO1 PLEKHO2 PLIN2 PLIN3 PLK3 PLSCR1 PLXDC2 PLXNB2 PLXNC1 PMAIP1 PML PNN PNPLA6 PNPLA8 PNRC1 POLR1H POLR2K POLR3GL POU2F2 PPCDC PPDPF PPIA PPIB PPIF PPM1F PPP1R15A PPP1R15B PPP2R2B PPP2R5C PPP3CC PPT1 PRAM1 PRCP PRDX2 PRF1 PRKACA PRKACB PRKAG2 PRKCB PRKCD PRKCH PRKCQ PRMT2 PRMT2IP PROK2 PRP4K PRPF38B PRR13 PRR5 PRR5L PRSS23 PSAP PSEN1 PSIP1 PSMA4 PTAFR PTBP3 PTEN PTGDR PTGER4 PTGIR PTGS2 PTK2B PTMA PTMS PTPN12 PTPN22 PTPN4 PTPN6 PTPN7 PTPRA PTPRE PTPRJ PTTG1IP PTX3 PURA PURB PYCARD PYGL PYHIN1 PYURF QKI QPCT QSOX1 R3HDM4 RAB10 RAB11FIP1 RAB1A RAB21 RAB24 RAB29 RAB31 RAB32 RAB3D RAB7A RAB9A RABAC1 RABGAP1L RABGEF1 RAC1 RAC2 RAF1 RALB RALGAPA1 RALGAPA2 RALGPS2 RAPGEF2 RARA RASAL3 RASGEF1B RASGRP1 RASGRP4 RASSF1 RASSF2 RASSF3 RASSF4 RASSF5 RBBP7 RBL2 RBM38 RBM47 RBM5 RBM8A RBMX RBP7 RBPJ RCN2 RCOR1 REL RELT REX1BD RFC1 RGCC RGS1 RGS16 RGS18 RGS19 RGS2 RGS9 RHOA RHOB RHOF RHOG RHOH RHOQ RIGI RILPL2 RIN2 RIN3 RIOK3 RIPK2 RIPOR2 RLIM RNASE2 RNASE6 RNASEK RNASET2 RNF115 RNF125 RNF13 RNF130 RNF141 RNF144B RNF149 RNF168 RNF19A RNF19B RNF24 RNH1 ROCK1 RORA RP2 RPAIN RPAP2 RPL10 RPL10A RPL13 RPL14 RPL15 RPL17 RPL18 RPL18A RPL19 RPL21 RPL22L1 RPL23A RPL24 RPL26 RPL27 RPL27A RPL28 RPL3 RPL30 RPL32 RPL34 RPL35 RPL35A RPL36 RPL36A RPL36AL RPL37A RPL39 RPL41 RPL5 RPL6 RPL7A RPLP2 RPS10 RPS12 RPS14 RPS15 RPS15A RPS18 RPS19 RPS2 RPS21 RPS23 RPS24 RPS25 RPS26 RPS27 RPS27A RPS28 RPS29 RPS3 RPS3A RPS4X RPS5 RPS7 RPSA RRAS RRP12 RSAD2 RSBN1 RSL24D1 RTN3 RTN4 RUNX3 RWDD1 RXRA RYBP S100A11 S100A12 S100A6 S100A8 S100A9 S100B S1PR1 S1PR4 S1PR5 SAMD3 SAMD4B SAMD8 SAMD9 SAMD9L SAMHD1 SAP18 SARAF SAT1 SBDS SBF2 SBNO2 SCARB2 SCIMP SCLT1 SCML4 SCO2 SCPEP1 SDCBP SEC11C SEC14L1 SEC22B SECTM1 SELENOK SELENOM SELENOS SELENOW SELL SEMA4A SEPTIN1 SEPTIN6 SEPTIN7 SERBP1 SERP1 SERPINA1 SERPINB1 SERPINB9 SESN1 SESTD1 SETX SGK1 SH2B3 SH2D1A SH2D2A SH3BGRL SH3BP2 SHKBP1 SHOC2 SHTN1 SIDT2 SIGIRR SIGLEC1 SIGLEC10 SIGLEC14 SIPA1L1 SIRPA SIRPB1 SIT1 SKAP1 SKAP2 SKP1 SLC11A1 SLC12A6 SLC12A9 SLC15A3 SLC16A3 SLC24A4 SLC25A37 SLC25A6 SLC2A4RG SLC2A6 SLC31A2 SLC36A4 SLC38A1 SLC39A10 SLC43A2 SLC4A7 SLC6A6 SLC7A7 SLC8A1 SLCO3A1 SLFN12L SLFN5 SMAD7 SMAP2 SMCHD1 SMCO4 SMIM10L1 SNAI1 SNAP23 SNN SNRPB SNRPD2 SNRPF SNRPG SNRPN SNTB2 SNX10 SNX18 SNX2 SNX27 SOCS1 SOCS3 SOD2 SORL1 SORT1 SOS2 SOX4 SP1 SP110 SPAG9 SPCS1 SPCS2 SPG11 SPI1 SPINT2 SPN SPOCK2 SPON2 SPOPL SPTAN1 SPTLC2 SPTY2D1 SQOR SRGAP2 SRGN SRI SRP14 SRP19 SRRM1 SRSF10 SRSF2 SRSF7 SRSF9 SS18L2 SSBP1 SSBP4 SSH2 SSR2 SSR4 ST6GALNAC6 STAB1 STAT1 STAT2 STAT4 STAT5A STAT6 STEAP4 STK17A STK40 STMN1 STOM STRAP STUB1 STX11 STX3 STX7 STXBP2 SUB1 SULF2 SULT1A1 SUN2 SUSD6 SVIL SVIP SWAP70 SYK SYNE1 SYNE2 SYNGR2 SYNRG SYTL1 SYTL2 SYTL3 TAB2 TALDO1 TANK TAOK1 TASL TBC1D1 TBC1D19 TBC1D9 TBCA TBCB TBCC TBL1X TBX21 TBXAS1 TC2N TCEA1 TCF4 TCF7L2 TCIRG1 TENT5A TENT5C TERF2IP TET2 TET3 TFDP2 TFE3 TFEC TGFB1 TGFBI TGFBR3 THAP12 THEM4 THEMIS THEMIS2 THUMPD1 TIAM1 TIMP1 TIMP2 TIPARP TJP2 TKT TLE3 TLE5 TLR1 TLR2 TLR4 TLR6 TLR8 TM9SF2 TMA7 TMBIM4 TMC6 TMED10 TMEM109 TMEM120B TMEM123 TMEM127 TMEM131 TMEM140 TMEM14B TMEM154 TMEM167A TMEM170B TMEM176B TMEM181 TMEM205 TMEM263 TMEM35B TMEM88 TMSB4X TMT1A TMX4 TNF TNFAIP2 TNFAIP6 TNFAIP8 TNFRSF1A TNFRSF1B TNFSF10 TNFSF13 TNFSF13B TNFSF9 TNIK TNIP1 TNRC18 TNRC6C TOB1 TOM1 TOMM20 TOMM5 TOMM7 TP53INP1 TPD52L2 TPM3 TPP1 TPST2 TRAF3IP3 TRAPPC10 TRAPPC5 TREM1 TRIB1 TRIM22 TRIM25 TRIM38 TRIM56 TRIM8 TRIR TRMT10C TRMT112 TSC22D3 TSEN34 TSEN54 TSPAN5 TSPO TSPYL2 TSTD1 TTC14 TTYH3 TUBA4A TUBB4B TUFM TUT4 TUT7 TXNL4A TYMP TYROBP UAP1 UBAP1 UBB UBC UBE2D1 UBE2D2 UBE2D3 UBE2J1 UBE2L6 UBE2R2 UBE2S UBE2V1 UBE2W UBL5 UBXN11 UFC1 ULK1 UNC119 UNC93B1 UPP1 URI1 USP10 USP15 USP25 USP28 USP3 USP32 USP4 UXT VAMP2 VASP VCAN VEGFA VIM VMP1 VNN2 VPS13A VPS35 VSIR WARS1 WAS WASHC4 WBP11 WDFY2 WDFY3 WDR1 WDR26 WDR54 WHAMM WSB1 WTAP WWP2 XAF1 XCL1 XPO6 YBX3 YME1L1 YPEL5 YTHDF3 YWHAE YWHAQ ZAP70 ZBTB1 ZBTB38 ZCCHC2 ZFAND5 ZFHX3 ZFP36 ZFP36L1 ZFP36L2 ZFYVE16 ZMIZ1 ZMYND11 ZNF106 ZNF207 ZNF267 ZNF276 ZNF331 ZNF385A ZNF428 ZNF467 ZNF516 ZNF683 ZNF791 ZNF827 ZNF83 ZNF831 ZNF91 ZNFX1 ZRANB2 ZSWIM6 ZYX
Column: pnas.2221007120.sd02.xlsx-Vd2_gd_Tcells-gene
Caption: Dataset S02 (XLSX)  Click here for additional data file

Genes (1886): AAK1 ABCA1 ABCA2 ABCA7 ABCB1 ABCF1 ABHD14A ABHD17A ABHD5 ABT1 ABTB1 ACAA2 ACAP1 ACAP2 ACOT9 ACOX1 ACSL1 ACSL4 ACTB ACTN1 ACTN4 ACTR2 ACTR3 ACTR6 ADA2 ADAM10 ADAM17 ADAP2 ADAR ADGRE2 ADGRG1 ADISSP ADM ADPGK ADRB2 AFF1 AFTPH AGAP1 AGFG1 AGO4 AGTRAP AHI1 AHR AIF1 AKAP13 AKIRIN2 AKNA AKR1C3 AKT3 ALDH2 ALDH3B1 ALOX5 ALPK1 AMD1 AMPD2 ANKRD13A ANKRD36C ANKRD49 ANP32A ANP32E ANPEP ANXA1 ANXA2 ANXA2R ANXA5 ANXA6 AOAH AP1G1 AP1S2 AP2B1 AP2S1 AP5B1 APAF1 APLP2 APMAP APOBEC3A APOBEC3C APOBEC3G APOBR APP AQP3 AQP9 ARAP1 ARAP2 ARF6 ARGLU1 ARHGAP26 ARHGAP27 ARHGEF1 ARHGEF40 ARID3A ARID5B ARIH2 ARL11 ARL4A ARL4C ARL5B ARL6IP1 ARL6IP5 ARL8B ARPC1B ARPC3 ARPC4 ARPC5 ARPC5L ARRB1 ARRB2 ARRDC3 ASAH1 ASAP1 ASCC3 ASCL2 ASGR1 ASPH ASTE1 ATF3 ATF4 ATF6 ATG16L2 ATG3 ATG7 ATM ATOSA ATOSB ATP11A ATP13A3 ATP2B1 ATP2B4 ATP5IF1 ATP6V0A1 ATP6V0B ATP6V0C ATP6V0D1 ATP6V1A ATP6V1B2 ATP8A1 ATXN7L3B AUTS2 AZI2 AZIN1 B2M B3GNT2 B4GALT5 BACC1 BACH1 BASP1 BATF BAZ1A BAZ2B BBC3 BBLN BCAS2 BCL11A BCL11B BCL2A1 BCL3 BCL6 BCL7C BCL9L BDP1 BEST1 BHLHE40 BID BIN1 BIN2 BLVRA BLVRB BMP2K BNIP2 BNIP3L BOD1L1 BOLA3 BRD1 BRD7 BRI3 BST1 BTG1 BTG3 BTK BTN3A1 BTN3A2 BTN3A3 BUB3 BUD31 BZW1 C11orf58 C12orf57 C12orf75 C16orf54 C19orf38 C19orf53 C1orf162 C1orf21 C1orf56 C21orf91 C3AR1 C5AR1 C6orf62 C9orf72 C9orf78 CA5B CACUL1 CACYBP CALHM6 CALM1 CALML4 CALR CAMK1 CAMK1D CAMK2N1 CAMK4 CAMKK2 CAMLG CAND1 CAP1 CAPG CAPZA2 CARD11 CARD16 CARD8 CARHSP1 CARS2 CASP1 CASP4 CASP8 CBFA2T3 CBL CBLB CCDC107 CCDC12 CCDC186 CCDC85B CCDC88A CCDC88B CCDC88C CCL20 CCL3 CCL3L1 CCL4 CCL4L2 CCL5 CCND2 CCND3 CCNG2 CCNH CCNL1 CCR1 CCR7 CCRL2 CCSER2 CCT4 CD14 CD163 CD2 CD226 CD247 CD27 CD28 CD300E CD300LF CD302 CD320 CD33 CD36 CD3D CD3E CD3G CD4 CD44 CD47 CD52 CD55 CD6 CD63 CD68 CD69 CD7 CD74 CD79B CD81 CD82 CD83 CD86 CD8A CD8B CD93 CD96 CD99 CDA CDC25B CDC37L1 CDC42EP2 CDC42EP3 CDC42SE2 CDK13 CDK19 CDK2AP2 CDKN1A CDKN1B CDKN1C CDKN2AIP CEBPB CEBPD CEBPZ CELF1 CEMIP2 CENPC CEP170 CEP63 CEP78 CERT1 CES1 CFAP97 CFD CFL1 CFP CHD1 CHD3 CHLSN CHMP2A CHMP3 CHMP4B CHMP5 CHORDC1 CHP1 CHST12 CHST15 CIAO2B CIB1 CIITA CIMAP1B CIRBP CKAP2 CKAP4 CKS2 CLEC12A CLEC2B CLEC2D CLEC4A CLEC4E CLEC7A CLIC3 CLIC4 CLSTN1 CMC2 CMIP CMPK1 CMPK2 CMTM6 CMTM7 CNN2 CNOT6L CNPY2 CNPY3 COMMD6 COMMD7 COP1 COPS6 COPS9 CORO1C COTL1 COX20 COX6C COXFA4 COXFA4L3 CPEB4 CPPED1 CPVL CR1 CRBN CRCP CREB5 CREBBP CREBZF CREG1 CREM CRIP1 CRK CRTAP CSF1R CSF2RA CSF2RB CSF3R CSGALNACT2 CSNK1A1 CSRNP1 CST3 CST7 CSTA CSTB CTBS CTNNA1 CTNNB1 CTSA CTSB CTSD CTSH CTSL CTSS CTSW CTSZ CUX1 CWC25 CX3CR1 CXCL16 CXCL2 CXCL3 CXCL8 CXCR2 CXCR3 CXCR4 CYB5D1 CYB5R4 CYBB CYFIP1 CYFIP2 CYLD CYP1B1 CYRIA CYSLTR1 CYSTM1 CYTH4 DAPK1 DAPP1 DAZAP2 DBF4 DBI DBNL DCP2 DDHD1 DDIT4 DDOST DDX18 DDX21 DDX24 DDX46 DDX5 DDX6 DDX60 DDX60L DEK DENND10 DENND2D DENND3 DENND5A DGKZ DGLUCY DHRS7 DHX36 DIAPH1 DIAPH2 DICER1 DIP2A DIP2B DISC1 DMXL2 DNAAF1 DNAJB1 DNAJB6 DNAJB9 DNAJC1 DNAJC19 DNAJC21 DNAJC8 DOCK2 DOCK5 DOCK8 DOK2 DOK3 DOT1L DPEP2 DPYD DPYSL2 DRAM1 DSE DSTN DTD1 DUSP1 DUSP2 DUSP3 DUSP5 DUSP6 DUSP8 DYNC1H1 DYNLL1 DYNLL2 DYRK2 DYSF E2F3 EAF1 EBP ECE1 EDEM1 EDF1 EFHD2 EGR1 EGR3 EHBP1L1 EHD1 EID1 EIF1AX EIF2AK2 EIF4A1 EIF4A2 EIF5A2 EIF5B ELF1 ELL EMB EMC7 EMILIN2 ENC1 ENPP4 ENTPD1 EOMES EP300 EPB41L3 EPN1 EPSTI1 EREG ERGIC1 ERICH1 ERLEC1 ERO1B ESYT2 ETF1 ETS1 ETS2 ETV6 EVI2A EVI2B EVI5 EVL EZR F13A1 F2R F5 FAM117A FAM120A FAM133B FAM177A1 FAM91A1 FAR1 FASLG FBXL5 FBXO32 FBXO7 FBXW4 FCER1G FCGR1A FCGR2A FCGR3B FCGRT FCN1 FCRL6 FDX1 FERMT3 FES FFAR2 FGD2 FGD4 FGFBP2 FGFR1OP2 FGL2 FGR FIS1 FKBP11 FKBP15 FKBP1A FLII FLNA FLOT1 FLOT2 FNDC3B FNIP1 FNIP2 FOLR3 FOS FOSB FOXO3 FOXP1 FPR1 FPR2 FRAT2 FRG1 FRY FTH1 FTL FYB1 FYN G0S2 G3BP1 GAA GAB2 GAB3 GABARAP GABARAPL1 GADD45A GAPT GARRE1 GAS7 GASK1B GATA3 GBP1 GBP2 GCA GCH1 GCLM GDI2 GGA2 GK GK5 GLCCI1 GLMN GLO1 GLRX GLRX5 GLS GLT1D1 GLTP GLUL GMFG GNAI2 GNAQ GNB2 GNB4 GNG10 GNG2 GNLY GNPTAB GNS GOLGA4 GOLGA8A GPBAR1 GPCPD1 GPR132 GPR155 GPR174 GPR183 GPR65 GPR84 GPS2 GPSM3 GRAMD1A GRAP2 GRB2 GRINA GRK2 GRK3 GRN GSN GSTO1 GTF2B GTF3A GTF3C1 GUK1 GZMA GZMB GZMH GZMM H1-2 H1-3 H1-4 H2AC20 H2AX H2AZ2 H3-3A H3C4 H4C3 HAUS3 HCAR2 HCAR3 HCK HCLS1 HCST HDDC2 HECA HELZ2 HERC5 HERPUD2 HES1 HES4 HIF1A HIPK3 HIVEP1 HK3 HLA-C HLA-DMA HLA-DMB HLA-DPB1 HLA-DQA1 HLA-DQA2 HLA-DQB1 HLA-DRA HLA-DRB1 HLA-DRB5 HLA-F HMGB1 HMGN1 HMGN3 HMGN4 HMOX1 HNMT HNRNPA0 HNRNPDL HNRNPM HNRNPR HNRNPU HOOK3 HOPX HP1BP3 HRH2 HSBP1 HSD17B11 HSH2D HSP90AA1 HSP90AB1 HSP90B1 HSPA5 HSPA6 HSPA8 HSPE1 HYCC2 ICAM1 ID1 ID2 IDH2 IDI1 IDS IER3 IER5L IFI16 IFI30 IFI35 IFI44 IFI44L IFI6 IFIH1 IFIT1 IFIT2 IFIT3 IFITM3 IFNAR1 IFNG IFNGR1 IFNGR2 IFRD1 IFT25 IGF2R IGFBP7 IGSF6 IKZF3 IL10RB IL13RA1 IL17RA IL18 IL18R1 IL1A IL1B IL1RN IL2RB IL2RG IL32 IL4R IL5RA IL6R IL6ST IMP3 IMPA2 IMPDH1 INPP4A INSIG1 IPMK IQGAP1 IQGAP2 IQSEC1 IRAG2 IRAK3 IRF1 IRF2 IRF7 IRF8 IRS2 ISCA1 ISCU ISG15 ITGA4 ITGAL ITGAX ITGB1 ITGB7 ITK ITM2A ITM2B ITPK1 ITPRID2 ITSN2 JAK1 JAK2 JAK3 JAKMIP2 JAML JARID2 JDP2 JMJD1C JMJD6 JPT1 JUNB JUND JUP KANSL2 KCNE3 KCNJ2 KCTD12 KDM1B KDM4B KDM6B KIAA0319L KIAA0513 KIAA0930 KIF13A KIF21A KIF2A KLF10 KLF12 KLF13 KLF3 KLF4 KLF6 KLF7 KLF9 KLHDC4 KLHL24 KLRB1 KLRC4 KLRD1 KLRF1 KLRG1 KLRK1 KMT2A KMT2C KPNB1 KRTCAP2 KTN1 KYNU LACTB LAG3 LAIR2 LAMP2 LAMTOR3 LAMTOR4 LAP3 LAPTM5 LAT LAT2 LAX1 LBH LCK LCP2 LDHA LDLR LEF1 LGALS2 LGALS3 LGALS9 LILRA1 LILRA2 LILRA5 LILRA6 LILRB1 LILRB2 LILRB3 LILRB4 LIME1 LIMK2 LIMS1 LITAF LLGL2 LMNB1 LMO2 LNPEP LONRF1 LPAR2 LPCAT2 LPIN1 LRBA LRCH4 LRP1 LRRC25 LRRFIP1 LRRK2 LSM1 LSM8 LST1 LTA4H LTB LTBP4 LTBR LUZP1 LY6E LY86 LY96 LYAR LYL1 LYN LYST LYZ MACF1 MACROH2A1 MAF MAFB MAFG MAGED2 MAGOH MAL MAML2 MAN2B1 MANBA MANF MAP2K2 MAP2K3 MAP3K1 MAP3K11 MAP3K2 MAP3K20 MAP3K3 MAP3K5 MAP3K8 MAP4K4 MAP9 MAPK14 MAPK6 MAPKAPK3 MAPRE2 MARCKS MATK MAZ MBD2 MBD6 MBNL1 MBOAT7 MBP MCL1 MCOLN1 MCTP1 MCUB MEAF6 MED10 MED13L MED29 MED30 MED4 MEF2A MEF2C MEFV MEGF9 METRNL METTL23 MFSD1 MGAT4A MGRN1 MGST1 MGST3 MIB2 MICAL1 MID1IP1 MIF MLF1 MLLT6 MNAT1 MNDA MOB1A MOB2 MOB4 MPC2 MPEG1 MPHOSPH8 MPP1 MRFAP1 MRPL10 MRPL57 MS4A4A MS4A6A MS4A7 MSL3 MSRB1 MT-ATP6 MT-ATP8 MT-CO1 MT-CO2 MT-CO3 MT-CYB MT-ND1 MT-ND2 MT-ND3 MT-ND4 MT-ND4L MT-ND5 MT1E MTERF2 MTF1 MTFP1 MTMR3 MTMR6 MTX1 MVP MX1 MX2 MXD1 MXD4 MXI1 MXRA7 MYBL1 MYC MYD88 MYL12A MYL12B MYO15B MYO1F MYO1G MYO6 MYO9B MYOF MZT2B NAA50 NAAA NABP1 NADK NAE1 NAGA NAGK NAIP NAMPT NAP1L1 NAP1L4 NAPA NASP NBDY NBEAL2 NBN NBPF14 NBPF19 NCALD NCAM1 NCBP2AS2 NCF1 NCF2 NCF4 NCK1 NCOA1 NCOA4 NCOA7 NCOR2 NCR3 NDEL1 NDUFA12 NDUFA5 NDUFB2 NDUFB4 NDUFB7 NDUFC2 NDUFS5 NEDD9 NFAM1 NFATC2 NFATC3 NFE2 NFIL3 NFKB1 NFKB2 NFKBIA NFKBID NFKBIE NFKBIZ NHERF1 NICOL1 NIN NINJ1 NKG7 NLRC3 NLRP3 NME2 NMI NMRK1 NOP10 NOP56 NOSIP NOTCH1 NOTCH2 NPAT NPC2 NPEPPS NPL NQO2 NR1D2 NR4A1 NR4A2 NRGN NSFL1C NSMAF NSMCE3 NT5C2 NT5C3A NUCKS1 NUCLEOLIN NUDT16 NUMB NUP214 NUP58 NXF1 NXT1 OAS1 OAS2 OAS3 OAZ1 OAZ2 OCIAD2 ODC1 ODF2L OFD1 OGFRL1 OLR1 OPTN ORAI1 ORAI2 ORMDL1 OS9 OSBPL11 OSBPL7 OSBPL8 OSCAR OSM OST4 OSTC OTUD1 OTULIN OXSR1 P2RX1 P2RX4 P2RX7 P2RY13 P2RY8 PA2G4 PABPC1 PABPC4 PACSIN2 PAG1 PAK1 PAK2 PARK7 PARP12 PARP14 PARP15 PARP8 PARP9 PARVG PATL2 PAXX PBDC1 PCF11 PCID2 PCM1 PCSK7 PDCD4 PDCD7 PDE4B PDE4D PDE7A PDGFD PDIA3 PDLIM5 PDLIM7 PDXK PEBP1 PECAM1 PELI1 PELI2 PER1 PERP PFKFB3 PFN1 PGD PGK1 PGLS PGS1 PHACTR1 PHACTR2 PHC2 PHF1 PHF21A PHIP PHLDA2 PHLDB2 PIAS1 PICALM PIK3AP1 PIK3CD PIK3R1 PILRA PIM1 PIM3 PIP4K2A PIP4P2 PISD PITHD1 PITPNA PITPNC1 PKM PKN2 PLAAT3 PLAAT4 PLAC8 PLAGL2 PLAUR PLBD1 PLCB1 PLCB2 PLEC PLEK PLEKHA1 PLEKHF1 PLEKHO1 PLEKHO2 PLIN3 PLK3 PLP2 PLSCR1 PLXDC2 PLXNB2 PLXNC1 PMAIP1 PML PNPLA8 PNRC1 POLE3 POLR1H POLR2K POLR3GL POU2F2 PPCDC PPDPF PPIA PPIB PPIF PPM1F PPM1K PPP1R15A PPP1R15B PPP1R35 PPP2R2B PPP2R5C PPP3CC PPT1 PRAM1 PRCP PRDM1 PRDX2 PRF1 PRKACA PRKACB PRKCB PRKCD PRKCH PRKCQ PRKD3 PRMT2 PRMT2IP PRMT9 PRP4K PRPF38B PRR13 PRR5 PRR5L PRSS23 PRXL2C PSAP PSEN1 PSIP1 PSMA4 PSME1 PTAFR PTBP3 PTCH1 PTEN PTGDR PTGER4 PTGIR PTGS2 PTK2B PTMA PTMS PTPN22 PTPN4 PTPN6 PTPN7 PTPRA PTPRE PTPRJ PTTG1IP PTX3 PURA PURB PYCARD PYGL PYHIN1 PYURF QKI QPCT R3HDM4 RAB10 RAB11FIP1 RAB1A RAB21 RAB24 RAB29 RAB31 RAB32 RAB3D RAB9A RABAC1 RABGAP1L RABGEF1 RAC1 RAC2 RAF1 RALB RALGAPA1 RALGAPA2 RALGPS2 RANBP1 RAP1B RAP2A RAPGEF2 RARA RASA3 RASAL3 RASGEF1B RASGRP1 RASGRP4 RASSF1 RASSF2 RASSF3 RBBP4 RBBP7 RBL2 RBM38 RBM47 RBM8A RBP7 RBPJ RCAN3 RCN2 RCOR1 REL RELT RESF1 REX1BD RFC1 RFTN1 RGCC RGS1 RGS10 RGS16 RGS18 RGS19 RGS2 RGS9 RHOA RHOB RHOF RHOG RHOH RHOQ RIGI RILPL2 RIN2 RIN3 RIPK2 RIPOR2 RLIM RNASE2 RNASE6 RNASEK RNASET2 RNF113A RNF115 RNF125 RNF126 RNF13 RNF130 RNF141 RNF144B RNF149 RNF166 RNF167 RNF168 RNF19A RNF19B RNF24 RNF7 RNMT RO60 RORA RP2 RPL10 RPL12 RPL14 RPL17 RPL22L1 RPL23A RPL26 RPL27A RPL3 RPL35 RPL36AL RPL37A RPL41 RPL7A RPS13 RPS14 RPS15A RPS19BP1 RPS21 RPS27 RPS27A RPS29 RPS3 RPS4X RPS7 RRAS RRAS2 RRP12 RSAD2 RSBN1 RSRC2 RTN3 RTN4 RUNX3 RWDD1 RXRA RYBP S100A11 S100A12 S100A6 S100A8 S100A9 S100B S1PR1 S1PR4 S1PR5 SACM1L SAMD3 SAMD4B SAMD8 SAMD9L SAMHD1 SAT1 SBDS SBF2 SBK1 SBNO2 SCIMP SCLT1 SCML4 SCO2 SCP2 SCPEP1 SDCBP SDHA SEC11C SEC14L1 SEC22B SEC62 SECTM1 SELENOK SELENOS SELENOW SELL SEMA4A SEPTIN1 SEPTIN7 SERINC5 SERP1 SERPINA1 SERPINB1 SERPINB9 SERTAD1 SESTD1 SET SETX SGK1 SH2B3 SH2D1A SH2D2A SH3BGRL3 SH3BP2 SHISA5 SHKBP1 SHOC2 SHTN1 SIDT1 SIGIRR SIGLEC1 SIGLEC10 SIGLEC14 SIKE1 SIPA1L1 SIRPA SIRPB1 SKAP1 SKAP2 SKP1 SLAMF6 SLC11A1 SLC12A6 SLC12A9 SLC14A1 SLC15A3 SLC16A3 SLC24A4 SLC25A37 SLC25A6 SLC2A1 SLC2A4RG SLC2A6 SLC31A2 SLC38A1 SLC39A10 SLC43A2 SLC43A3 SLC4A7 SLC6A6 SLC75A1 SLC7A5 SLC7A7 SLC8A1 SLCO3A1 SLFN12L SLFN5 SMAD7 SMAP2 SMARCA2 SMARCA5 SMARCE1 SMCHD1 SMCO4 SMIM10L1 SNAI1 SNAP23 SNN SNRPA1 SNRPB SNRPB2 SNRPD2 SNRPF SNRPG SNRPN SNTB2 SNX10 SNX18 SNX2 SNX27 SOCS1 SOCS3 SOD1 SOD2 SORL1 SORT1 SP1 SP100 SP110 SPAG9 SPART SPATS2L SPCS1 SPCS2 SPI1 SPINT2 SPN SPOCK2 SPON2 SPOPL SPSB3 SPTAN1 SPTLC2 SPTY2D1 SQOR SRGAP2 SRGN SRI SRP14 SRPRA SRRM1 SRRT SRSF2 SRSF7 SRSF9 SS18L2 SSB SSBP1 SSBP3 SSBP4 SSH2 SSR2 SSR4 SSX2IP ST3GAL5 ST6GALNAC6 STAB1 STAG2 STAT1 STAT2 STAT4 STAT5A STAT6 STEAP4 STIM2 STK17A STK39 STK4 STK40 STMN1 STOM STUB1 STX10 STX11 STX3 STX7 STXBP2 SUB1 SULF2 SULT1A1 SUMO2 SUN2 SUPT16H SURF4 SUSD6 SVIL SWAP70 SYK SYNE1 SYNE2 SYNGR2 SYNRG SYT11 SYTL1 SYTL2 SYTL3 TACC3 TALDO1 TANK TARS3 TASL TBC1D1 TBC1D10C TBC1D19 TBC1D9 TBCB TBCC TBL1X TBPL1 TBX21 TBXAS1 TC2N TCEA1 TCF4 TCF7 TCF7L2 TCIRG1 TDP2 TENT5C TERF2IP TES TET2 TET3 TFDP2 TFE3 TFEC TGFB1 TGFBI TGFBR1 TGFBR3 TGIF1 THAP12 THEM4 THEMIS THEMIS2 THRA THUMPD1 TIAM1 TIMP1 TIMP2 TIPARP TKT TLE3 TLE5 TLR1 TLR2 TLR4 TLR6 TLR8 TMA7 TMC6 TMCO1 TMED10 TMED4 TMED9 TMEM109 TMEM120B TMEM123 TMEM140 TMEM14B TMEM14C TMEM154 TMEM167A TMEM170B TMEM176B TMEM181 TMEM263 TMEM35B TMEM88 TMSB4X TMT1A TMX4 TNF TNFAIP2 TNFAIP3 TNFAIP6 TNFAIP8 TNFRSF18 TNFRSF1A TNFRSF1B TNFSF10 TNFSF12 TNFSF13 TNFSF13B TNFSF9 TNIK TNIP1 TNRC6C TOB1 TOM1 TOMM5 TOMM7 TP53INP1 TP53RK TPD52L2 TPP1 TPRG1 TPST2 TRAF1 TRAF3IP3 TRAPPC10 TRAPPC2 TRAPPC4 TRAPPC5 TREM1 TRIB1 TRIM22 TRIM25 TRIM38 TRIM8 TRIR TRMT112 TSC22D3 TSEN34 TSEN54 TSPAN2 TSPAN5 TSPO TTC14 TTC16 TTC19 TTC3 TTC38 TTC7A TTYH3 TUBA4A TUBB2A TUBB4B TUFM TUT4 TUT7 TYMP TYROBP UAP1 UBAP1 UBB UBC UBE2D1 UBE2D3 UBE2E3 UBE2J1 UBE2L6 UBE2R2 UBE2S UBE2V1 UBE2Z UBL3 UBL5 UBXN11 UCHL5 UFC1 UNC119 UNC93B1 UPF3A UPP1 URI1 USP1 USP10 USP14 USP15 USP25 USP28 USP3 USP32 USP4 UXT VAMP2 VAMP3 VASP VAV3 VCAN VDAC3 VEGFA VGLL4 VIM VMP1 VNN2 VPS13A VPS37B VPS8 VSIR VTI1B WARS1 WAS WASHC4 WBP11 WDFY2 WDFY3 WDR26 WHAMM WSB1 WTAP XAF1 XCL1 XCL2 XPO6 YBX3 YME1L1 YPEL1 YTHDF3 YWHAE YWHAQ YY1 ZAP70 ZBTB1 ZBTB38 ZBTB44 ZCCHC2 ZFAND5 ZFHX3 ZFP36 ZFP36L1 ZFP36L2 ZFYVE16 ZFYVE28 ZMIZ1 ZMYND11 ZNF106 ZNF207 ZNF267 ZNF276 ZNF365 ZNF385A ZNF428 ZNF467 ZNF516 ZNF600 ZNF683 ZNF827 ZNF831 ZNFX1 ZRANB2 ZSWIM6 ZYX
Column: pnas.2221007120.sd02.xlsx-Non_vd2_gd_Tcells-gene
Caption: Dataset S02 (XLSX)  Click here for additional data file

Paper: PMC10293805 (part 13 of 24)
